Paper: PMC9732128
Gene lists read by software from the paper's tables and supplementary files (Rummagene). Names were converted to human gene symbols, whatever the organism studied; row order is not kept.

Column: main.nxml--Gene; mmc1.xlsx-Table_S11-Table_S11_ClinVar_pathogenic_likey_pathogenic_P_LP_and_synonymous_variant_collapsing_analysis_in_NB_cases_N_664_compared_to_controls_N_822; mmc1.xlsx-Table_S12-Table_S12_ClinVar_pathogenic_likey_pathogenic_P_LP_and_synonymous_variant_collapsing_analysis_in_NB_cases_N_664_compared_to_NIG_controls_N_2_424
Caption: = 4, 0.060%, Firth's logistic regression P = 0.032, OR = 11.21 (Fig. 2b, **Table 2**)  Association results for the 24 CPGs with at least 2 carriers in the NB cases cohortORBRCA1ALKRAD51CNF1SERPINA1TP53WRNMSH2ATMBRCA2CHEK2NBNG6PCCOL7A1RAD50AGLLZTR1TSHRERCC3ROS1GJB2ERCC2DHCR7MUTYH
Genes (24): AGL, ALK, ATM, BRCA1, BRCA2, CHEK2, COL7A1, DHCR7, ERCC2, ERCC3, G6PC1, GJB2, LZTR1, MSH2, MUTYH, NBN, NF1, RAD50, RAD51C, ROS1, SERPINA1, TP53, TSHR, WRN

Column: mmc1.xlsx-Table_S6-Table_S6_Cancer_predisposition_genes_investigated_in_this_study_and_inclusion_criteria
Caption: Supplementary Tables
Genes (239): ABCB11, ACD, AGL, AIP, ALK, ANKRD26, APC, APOBEC3B, AR, ASXL1, ATG2B, ATM, ATR, ATRX, AXIN2, BAP1, BARD1, BLM, BMPR1A, BRAF, BRCA1, BRCA2, BRIP1, BUB1B, CBL, CDC73, CDH1, CDH10, CDK4, CDKN1B, CDKN1C, CDKN2A, CDKN2B, CEBPA, CEP57, CHEK2, COL7A1, CREBBP, CTC1, CTR9, CXCR4, CYLD, DDB2, DDX41, DHCR7, DICER1, DIS3L2, DKC1, DOCK8, EGFR, ELANE, ELP1, EP300, EPCAM, ERBB4, ERCC1, ERCC2, ERCC3, ERCC4, ERCC5, ETV6, EXT1, EXT2, EZH2, FAH, FAN1, FANCA, FANCB, FANCC, FANCD2, FANCE, FANCF, FANCG, FANCI, FANCL, FANCM, FAS, FAT1, FEN1, FGFR2, FGFR3, FH, FLCN, FMR1, FOXE1, G6PC1, GALNT12, GALNT14, GATA1, GATA2, GBA1, GJB2, GLI3, GNAS, GPC3, GPC4, GREM1, GSKIP, HABP2, HFE, HMBS, HNF1A, HOXB13, HRAS, IDH1, IDH2, IKZF1, IPMK, ITK, KDR, KIF1B, KIT, KMT2D, KRAS, L2HGDH, LMO1, LZTR1, MAP2K1, MAP2K2, MAX, MC1R, MEN1, MET, MITF, MLH1, MPL, MRE11, MSH2, MSH3, MSH6, MSX1, MTAP, MUTYH, NBN, NF1, NF2, NFIX, NHP2, NKX2-1, NOP10, NOTCH3, NRAS, NSD1, NTHL1, NTRK1, PALB2, PARN, PAX5, PAX6, PBRM1, PDGFRA, PDGFRB, PHF6, PHOX2B, PINK1, PMS1, PMS2, POLD1, POLE, POLH, POLQ, POT1, PPOX, PRF1, PRKAR1A, PRSS1, PTCH1, PTCH2, PTEN, PTPN11, PTPN13, RAD50, RAD51, RAD51C, RAD51D, RAF1, RB1, RECQL4, REST, RET, RFWD3, RHBDF2, RIT1, ROS1, RTEL1, RUNX1, SAMD9, SAMD9L, SBDS, SDHA, SDHAF2, SDHB, SDHC, SDHD, SERPINA1, SETBP1, SH2B3, SH2D1A, SHOC2, SLC25A13, SLX4, SMAD4, SMARCA2, SMARCA4, SMARCB1, SMARCE1, SMO, SOS1, SOS2, SPOP, SPRTN, SRP72, SRY, STAT3, STK11, SUFU, TBXT, TERT, TFAP2A, TGFBR1, TGFBR2, TINF2, TMEM127, TP53, TP63, TRIM37, TSC1, TSC2, TSHR, TSR2, UROD, VHL, WAS, WRAP53, WRN, WT1, XPA, XPC, XRCC3

Column: mmc1.xlsx-Table_S8-Unnamed_3
Caption: Supplementary Tables
Genes (45): AGL, ALK, ATM, BARD1, BLM, BRCA1, BRCA2, CHEK2, COL7A1, DHCR7, DICER1, ERCC2, ERCC3, FANCA, FANCL, FANCM, FGFR3, G6PC1, GJB2, HMBS, ITK, LZTR1, MPL, MSH2, MSH3, MUTYH, NBN, NF1, PALB2, PINK1, PMS2, PTPN11, RAD50, RAD51C, RAD51D, ROS1, SAMD9, SBDS, SERPINA1, SMARCA4, STAT3, TGFBR2, TP53, TSHR, WRN
